Paper: PMC10987786
Source: Rummagene, which extracts columns of genes from supplementary tables. Genes are given as human symbols even where the study used another organism, and not in the table's order.

Column: fgene-15-1330807.nxml-TABLE_1-Genes_involved
Genes (9): CYP2A13, FH, IL4, MED12, MTHFR, TNF, VDR, VEGFA, XRCC1
